Paper: PMC5048371
Source: Rummagene, which extracts columns of genes from supplementary tables. Genes are given as human symbols even where the study used another organism, and not in the table's order.

Column: EMBR-17-1410-s003.docx-0-gene_id
Caption: be associated with genes that were upregulated by either or both HIF‐1 and HIF‐2 (**Tables EV1**)  Table EV1  Click here for additional data file
Genes (31): FAM162A PDK1 PPP1R3C WSB1 SCD NOP53 CEP15 GBE1 P4HA1 GPI UBC NIBAN2 STC2 MTFP1 CITED2 FEM1C C8orf58 MAB21L3 BHLHE40 LDHA ENO1 HILPDA GAPDH RSBN1 TRIOBP GTF2IRD2B TFRC ANKRD37 KLF10 CRKL TRIM33

Column: EMBR-17-1410-s004.docx-0-gene_id
Caption: to their promoter, although all but one gene was exclusively regulated by HIF‐1 (Fig **EV2**)  Table EV2  Click here for additional data file
Genes (82): AHNAK MIDEAS SLC28A1 ARRDC3 CYP1B1 DSP DNM2 C1D SCARB1 PFKFB3 SNAPC1 PKP2 DAZL C1orf116 TSC22D2 DNAJB6 PRDM1 ATP9A ZNF395 SUMF1 HEY1 NAP1L5 IGFBP3 PSMD6 EGFR KRT80 PXDN SLC45A1 PEDS1 CCN4 DEGS2 GPR37L1 MAF ITGA5 SPTSSA ZFP36L1 NCOR2 NANOS3 TMEM94 MRPS18A TPCN2 BZW1 LEKR1 KCNMA1 SHANK2 PPP4C PNMA2 ELF3 DPT RIPOR3 CLIC6 SLC9A9 DDIT4 SLC2A3 MDGA2 GSE1 ZFAT DAAM1 IRX1 KLHDC4 TRAM2 BLCAP P2RY2 INHBA GJA1 R3HCC1 NUP210 SLC38A2 GPR135 HERC1 ZNF572 FBXW7 CCNL1 NDRG1 BCCIP CUX1 CAV3 RNF19A TLE1 QSOX1 UBE2E1 GADD45B
